Paper: PMC12734463
Source: Rummagene, which extracts columns of genes from supplementary tables. Genes are given as human symbols even where the study used another organism, and not in the table's order.

Column: metabolites-15-00763.nxml-Table_1-CYP_Isoform; metabolites-15-00763.nxml-Table_4-CYP_Isoform; metabolites-15-00763.nxml-Table_6-CYP_Isoform
Genes (7): CYP2D6, CYP2A6, CYP1A2, CYP2C9, CYP2E1, CYP2B6, CYP3A4

Column: metabolites-15-00763.nxml-Table_8-Enzyme_Phenotype
Genes (5): CYP2B6, CYP1A2, CYP3A4, CYP2C9, CYP2E1
